Paper: PMC11376442
Gene lists read by software from the paper's tables and supplementary files (Rummagene). Names were converted to human gene symbols, whatever the organism studied; row order is not kept.

Column: BRB3-14-e70009.nxml-TABLE_2-Gene_ID
Genes (21): ACTB, CALB1, CSPG4, DRD1, DRD2, GAD2, GALC, MBP, NCAM1, OLIG2, PVALB, RBFOX3, SLC1A2, SLC6A1, SLC6A11, SLC6A2, SLC6A3, SST, TBP, TH, UBE2D2
